Gene lists read by software from the paper's tables and supplementary files (Rummagene). Names were converted to human gene symbols, whatever the organism studied; row order is not kept.

Genes (20): NNAT, EGR3, PTK2B, SCD, RFC5, NSG2, NRGN, APOLD1, PLIN1, CIDEC, PCK1, SLC38A1, APLP1, SLC17A9, KBTBD11, VPREB3, TUBB3, KIF21B, SLC1A3, DUSP6
Column: DataSheet_1.docx-4-Unnamed_0
Caption: The donors were Caucasian men and women between 45 and 78 years old ( **Supplemental Table 1**)  Click here for additional data file

Paper: PMC8881144
